Paper: PMC4221198
Gene lists read by software from the paper's tables and supplementary files (Rummagene). Names were converted to human gene symbols, whatever the organism studied; row order is not kept.

Column: pone.0111887.s003.xls-Sup1-Gene_s
Caption: The top 100 SNPs are presented according to their p-values in **Table S1**  The top 100 SNPs with lower p -values between AERD and ATA. (XLS)  Click here for additional data file
Genes (56): MGAT5 TBC1D30 DCDC2 COL11A2 RPS18 VPS13A ARHGEF28 ADAMTS17 HAUS5 P2RX3 DGKH NAT1 MEAK7 ITGA9 RAD51B SYNE1 PTPRQ IGSF10 NTSR1 PDE8B ZBTB22 SLC30A9 TAPBP KRT75 KCNQ1 PAMR1 GRIN3B ETV2 IL1RAP TSEN15 WEE1 CHIA VPS52 BACH2 WDR18 TBC1D1 OR10P1 ERG PFDN6 TMPRSS6 CLCN2 HLA-DPA1 PSG7 AMOTL2 TSC1 RNF207 HLA-DPB1 RAB37 TMC2 ATP8B3 RAB35 THRA KIFC1 GSDMB WDR46 OR8U8

Column: pone.0111887.s007.xls-Sheet1-Gene
Caption: exome study were searched among the top 100 genes of the 600K GWAS data (**Table S5**)  Comparison between top nine genes in Exome data and top 100 genes in GWAS data. (XLS)  Click here for additional data file
Genes (7): HLA-DPA1 SLC30A9 THRA ZBTB22 TSC1 CHIA HLA-DPB1
